Gene lists read by software from the paper's tables and supplementary files (Rummagene). Names were converted to human gene symbols, whatever the organism studied; row order is not kept.

Genes (6): PIK3CA PIK3C2G PIK3CD PIK3C2B PIK3CB PIK3CG
Column: PRP2-8-e00559-s002.docx-1-Entrez_Gene_Symbol
Caption: binding for PI3Kγ, PI3Kδ, and PI3Kβ with minimal affinity for PI3Kα (Supplementary Section, Table **S1**)  Click here for additional data file

Paper: PMC6957347
